Paper: PMC12495669
Gene lists read by software from the paper's tables and supplementary files (Rummagene). Names were converted to human gene symbols, whatever the organism studied; row order is not kept.

Column: 13148_2025_1965_MOESM1_ESM.xlsx-S1_VitC_DMC-Unnamed_3
Genes (95): TNXB, EAF2, RGMA, H4C13, CA6, ZNF689, RPL28, ADK, LITAF, RMI2, MAML2, ST6GAL1, CLIP1, H2BC3, ATXN2, CCNL2, ACTR1A, IFFO1, USP18, GANC, SPPL3, CXCR5, SNX32, MAP3K14, DEXI, PKN3, HDAC4, PA2G4, L3MBTL2, ERP29, VARS1, LMF1, H2AC11, TRIM38, EML2, RPL26, GPR157, LPP, S100A10, ANKRD16, SRF, FEN1, SP3, RUNX1, TACC2, GALE, FOSL1, STAT5B, PSMD4, BABAM2, ATG4B, TPPP, NUP153, RXRB, BAHCC1, SERTAD2, SMAD3, MAD1L1, CLEC16A, ADGRB3, SLC39A8, RAB26, SLC2A7, FMNL1, ZNF319, EFEMP2, IRF8, RXRA, NFKBIA, MBP, BRD10, JUP, TRIM33, GCNT2, SLC25A37, BCL11B, CASC3, DIPK1B, MROH1, SAP30BP, TAF4, RFTN2, HPCAL1, ZNF595, SLC4A7, UBASH3B, ZCCHC8, KLHDC4, TEX44, TEAD1, NSMCE1, ZER1, HOPX, SH2B3, PIK3CD

Column: 13148_2025_1965_MOESM1_ESM.xlsx-S2_Vitamin_C_DMRs-Unnamed_17
Genes (403): NFKB1, TMEM174, REX1BD, SRF, CREBBP, RBMS1, ACO2, EAF2, TBX3, FASLG, SETDB1, ADPRHL1, ELOB, HIP1R, DAZAP1, BRD10, MICALL2, VGLL4, FZD5, MARS2, UBAC2, HPCAL1, C2CD2, FOXN3, NXN, MLKL, TSLP, TPRN, TMEM45B, SH3TC1, ZNF391, RPH3AL, VWA7, PRDM16, SETD1B, FEN1, MRPS33, SEMA4D, CXCR5, HSPE1-MOB4, EPHB3, CD44, MSH4, NSMCE1, PPP3CC, CLHC1, FGF12, SRD5A3, SLC75A1, PFKFB3, CASC3, TNFAIP8, WIPF2, SP3, H2AC16, TEAD1, RPL13, NAPRT, CDKL3, CD226, PLEC, SYMPK, TRIM33, ABHD17A, REEP3, ZNF436, CERS2, UAP1L1, RXRA, RFTN2, TREH, IKZF3, BCL11B, RASSF1, WDR1, MAL, HLA-DRB1, GDPD4, TNXB, PLEKHA2, CFL2, PLAUR, TRIM46, ARNT2, CDH1, SDC4, MLLT11, BDKRB1, NF1, KIF26A, TBCD, H4C13, ZER1, PALLD, HOPX, PRRC2A, PEDS1, RHOB, TYMP, H2BC3, ASB2, UHRF2, KRT24, CDK2AP1, FBXW8, MBP, C14orf132, RPL26, ARFRP1, CIITA, TMEM263, ALDH2, ZSCAN12, ACTB, SPPL3, ABCB4, VPS26C, S100A10, ZNF595, TMEM121, ZNF689, LTB4R, CBS, DEXI, TBC1D8, CARD9, SBNO2, MEGF6, TNS3, PRORP, SEC14L1, RSRC2, TMOD1, NFKBIA, HOXC4, SOX8, ADK, PDCD1, CCDC149, FLVCR2, FADS3, TRAFD1, PDCD6, ADAM8, H2AC6, ACTR1A, HDAC4, WBP1L, ZNF311, SEC24C, SMARCA4, PPP1R1B, AGO2, AIRIM, RPL6, MSL1, QRFP, ATG4B, APBB2, POR, NRROS, ACBD5, ZSWIM6, GPR157, IFFO1, MYO1E, YIPF4, CDC42SE2, TEX44, RAG1, SNX32, PTPN1, NOSIP, CEP78, CDKN1A, TANC1, SVIL, BPI, ORAI1, MAEA, NFATC1, DIPK1B, FOXP1, MEX3C, CALML3, PPIF, CCNL2, MAD1L1, IL6R, DNAAF3, CCNJL, KCNK5, TESPA1, EGFL7, WWOX, ARFIP2, PA2G4, ZCCHC8, MROH1, ZNF114, EMP2, ERAP1, AP2A2, NEURL3, CCDC97, CEMIP2, CCL20, HEXIM1, CPD, GCNT2, ENO1, RGMA, RXRB, RGS9, STAT5B, SLC25A37, MGRN1, MICAL3, IER3, ETS1, ZSCAN23, H2BC9, SLC43A2, PTPRQ, CAPN2, FOSL1, HMGN4, NUP153, ARPC1B, SBF2, MAP3K14, MOK, UXS1, FKBP5, MYO19, HEXIM2, NACA, RGPD8, N4BP1, TNFSF10, PMEPA1, NT5DC2, HHEX, ERLIN1, SLC38A1, NIPA2, LPP, HLA-DQB1, S100P, ODF1, FMNL1, H2AC11, EML2, PDGFRA, KCNH2, PIEZO2, INPP4B, THRA, MKNK2, MMP19, SERTAD2, CD109, SEMA6C, PRDM1, SLC66A3, WNT11, TFAP2A, TRIM47, SH2B3, ITPR3, ZNF184, LMF1, CYTH3, TEDC1, TAF1B, RAPGEF5, TPPP, ITPRIP, ST6GAL1, TNS1, LETMD1, ADA, FBXO46, SMG6, USP28, L3MBTL2, ZNF322, PALD1, SPINDOC, DENND2A, RBMS2, POM121L2, GATA3, PRSS23, PLXNC1, GPR142, NDFIP1, IMPA2, ABT1, TRERF1, H3C1, KIF3B, CTBP2, H3C10, YBX1, RARA, FOSL2, KANK1, AK2, ANXA11, KIAA0513, KLF5, MALT1, SMAD3, IRF8, FLOT1, SP6, RPRD2, ITPKB, RAB26, ZNF135, PRDM10, MCM6, GALE, SAP30BP, PDE9A, RAP1GAP2, SLC2A7, CLXN, EMP1, ADGRB3, PPRC1, PSMA6, ADRA1B, ZFAND2A, RPL28, PSMD4, GANC, CRYBG3, NEDD4L, RPL27A, E2F3, TBC1D16, WEE1, ADRB2, ALDH16A1, CEP68, ZNF460, RSPH6A, OTULIN, TFAP2C, SLC39A13, ATP2B2, ATXN2, ZSCAN10, SLC16A5, BCL7B, KLHL29, MTTP, LIMA1, OR10AD1, BRAP, MAML2, QTGAL, KLHDC4, RMI2, PPL, H1-3, ZNF319, PPP2R1B, S100A11, IL4R, MTRFR, ANKRD16, KHDC4, CDRT4, CLEC16A, TACC2, RCCD1, PDIA6, DPP9, SLC4A7, H4C12, PKN3, SLC43A3, VARS1, ARL5C, COL4A2, UBASH3B, LEMD3, TRAF1, IL18R1, SULT2B1, TNRC6B, CCSAP, SDE2, TAF4, ARSI, CTIF, CA6, RBPMS2, PIK3CD, ETS2

Column: 13148_2025_1965_MOESM1_ESM.xlsx-S3_MMEF_DMC-Unnamed_3
Genes (133): RFTN2, FMNL1, PRKCQ, SLC2A4RG, ADCY7, PTPN11, H2BC12, MYO19, RPL41, INO80, ETNK1, ACAP1, UXS1, WDR36, PA2G4, EAF2, SEPTIN9, KCTD9, FOSL2, TNXB, ATXN2, ZNF395, SEMA6C, CIMAP1C, RARA, NSFL1C, ARL3, PARP4, C19orf44, SH3BP5, DUSP7, LRRC43, NUP214, GALNT1, ZNF184, CEBPG, NFATC2, HSF1, ZSCAN9, SHOC1, IRF1, ARNT, KIF26A, MSX2, RPL18, SLC45A4, HMGN4, DGKD, PADI1, PLEKHG5, RHBDF2, CARD11, MAP4K4, KDM4D, RCN3, THRA, AVPI1, NDFIP1, CDH11, SIX5, LRRC8E, ZCCHC8, ITPR3, VPS33A, VRK2, GNB1, REXO1, XDH, ZNF787, TTC34, SEC61B, WASF2, MALT1, KCNQ1, USP18, TOP2A, TRAFD1, POU2F1, AGL, SLC16A1, SPTLC1, NEK2, SKIDA1, PNOC, NRROS, BRD10, HCAR3, C6orf136, SLC68A1, DMPK, DVL1, PLEKHM2, SLC25A37, STAT1, BACH2, S100A10, MEX3C, PMEL, NSMCE1, SNRPA, SYNC, SND1, ALPK2, ARNT2, VARS1, NIBAN2, SF1, DDX50, ADRA1B, DDAH1, BAZ2A, ZBTB22, IL6R, UQCRQ, LMNTD1, CHAF1A, MYH9, HIP1R, TNFAIP8, EPHB3, EML2, KIF3A, PMAIP1, RAB40C, MAP3K14, IL32, GPX1, FOXN3, TRAF1, MTTP, ADRB2, SLC11A1, STIM2

Column: 13148_2025_1965_MOESM1_ESM.xlsx-S4_MMEF_DMR-Unnamed_17
Genes (771): SLC11A1, CS, H1-2, TRIM47, RABGAP1L, INPP5A, SMAD3, ARNT, CCHCR1, CCL20, PMEPA1, ARL3, MAST2, LBX1, H4C12, ADRM1, PTPN6, USP40, ARMH3, TNFSF18, MAST3, PTAR1, TRIOBP, SPTBN5, ZSWIM4, TBX21, ZFPM1, ARPC2, LYRM7, KLHDC8B, ECI2, KIF3A, CYB561, PFKFB3, ACBD4, TEX44, ZSCAN9, ME1, SNRPA, DOK3, LRP1, EIF3J, PLAUR, ACSBG1, ZNF217, H2AC4, TEF, BAIAP2, CHP1, ADA, FOXN3, KIF26A, H3C11, WDR36, HNRNPL, SNED1, WNT11, ENTPD6, RBFOX2, EVA1C, MEGF6, H2BC9, BACH2, SLC45A4, MSX2, CXCR5, KPLCE, VAV2, FOXP2, NUDT1, TMCO1, FHAD1, GPRC5A, DAXX, TENT5B, C19orf44, SEMA3F, CAMTA1, RBPMS, PSMD11, BNIP3, COL3A1, SAP30BP, PRORP, ERBB3, TRERF1, GNB1, LRP4, RTP5, STAT1, IRAK1BP1, RPL18, SLC68A1, ABCB4, RAD51B, FHOD1, BACH1, ANKRD52, VEGFC, NFKB1, XDH, VGLL4, HGH1, HIP1R, RNF149, SPRY1, DDX6, TNS3, TRAF1, PROC, MAD1L1, CDK2, ZNF391, ZMIZ1, IQCH, UAP1L1, CRISPLD2, LEMD2, UHRF1, SLC50A1, RAB11FIP4, BCL2, STIM2, PREP, AVPI1, DDX50, PIK3R2, ADK, ZFYVE9, SPOCD1, DIPK1B, SSUH2, MYH9, SUSD3, RFTN2, CREM, ILDR1, SLC39A4, PRDM16, PLEKHM2, LRRC2, ORMDL3, RXRA, SH3BP5, DENR, MAN2C1, SND1, MMUT, WIPF2, IER3, PIP5K1A, RBM14-RBM4, PLEKHA6, H2BC11, CRTAM, ZNF184, ACO2, CKAP4, POLR3H, ZNF34, ZBTB22, TBX1, FADS1, POU2F1, GSAP, FGD3, TNS4, SMG6, NOP53, TBX4, PADI1, IL18R1, NEK2, FMNL1, MALT1, SHB, IL2RA, THSD4, H2AC11, MARVELD1, EHD1, NSMCE1, CYRIB, PLEC, FAM180A, RAC2, NRROS, EVL, ANKRD40CL, STAT2, TACC2, YWHAQ, RAD50, NEK6, ZNF853, NEMP1, NCOR2, H2AC6, MAP3K14, DSP, SIX5, CYB5R1, SFXN2, CHCHD1, SEPTIN9, HMGN4, CRELD2, FOXP1, GDF9, PGS1, SLC2A5, PLEKHG6, POGZ, ACTRT2, SIRT4, SNX32, SDF4, EMSY, H2BC12, VPS37B, CTSZ, TNFAIP8, USP20, PALD1, SETDB1, NMT1, SF3B1, PRICKLE2, CASC3, DNM2, MCTP2, ETV6, CKAP2L, CD109, EGFL7, NFKBIL1, PGBD1, NR1D1, PLEK2, S100A6, ARHGEF12, VPS4B, PNKD, RHOD, SLC2A4RG, PPL, GEM, STX16, SVIL, CYLD, LYRM1, PARP4, PITPNM2, NDFIP1, NAB2, SEMA5B, RBMS1, SLC39A8, CHAF1A, SMAD4, CETN3, TMOD4, SPOUT1, CHLSN, PTPN11, URGCP-MRPS24, BAK1, SLC25A22, RNF10, NXN, DUSP7, RORA, GRK2, RNF19B, VWA7, CD9, CAMKK1, PLEKHG5, TM4SF20, PA2G4, ZYX, SLC39A1, THAP4, ZNF595, USP36, VARS1, NSFL1C, CEP68, TMEM259, ZNF69, TENM3, ADCY7, CDC42SE2, SLC16A5, BOLA2, ESYT1, PAK4, TPRN, TCIRG1, SLC22A4, NUP214, TOB2, SBNO1, ARSI, SCAND3, ABCB9, LIME1, ZCCHC8, PSMD4, ADIRF, PPP1R10, KIAA0586, RPTOR, DDAH1, PYM1, ARHGAP27, SPATS2L, PTGS1, TRIM27, CCNJL, ITGB8, THEM4, GBP5, ZNF281, PLEKHG3, RPL23, AGO2, ELAPOR1, RAP1GAP2, CERCAM, TAF15, ZC3H10, RPS15A, PANX1, ERBB2, AMN, CDC25B, TRIM38, IQGAP1, SSH1, PHOSPHO1, SBNO2, CISH, PDLIM4, N4BP1, ZSCAN10, H2AC7, RCC2, PMAIP1, ZBTB38, FIBP, TTC21A, NAA38, SLC25A37, TRAFD1, TAP2, VPS33A, HSPA1L, FOSL2, TOP2A, MTUS2, BBC3, C11orf65, RTF1, SMCP, RGL2, DENND6B, PPP6R1, TRPV2, EML2, CHSY1, MTTP, SCAMP2, OR2B11, PRKCQ, CALML3, POR, PLEKHA7, MROH1, RASSF1, HINT1, DNAJC5, PTGES3, TM9SF2, AFF4, HLA-E, PIEZO2, ANKS6, ARPP19, TBC1D16, CLIP1, KLHL29, PHB1, ITGB5, ENDOG, CEMIP2, SMURF1, ZNF687, PSMD3, SLC9B2, H1-5, JAK1, DMPK, KYAT1, ITPR3, HEXIM1, USP3, MRGPRF, EAF2, FGFR2, DDX47, TNFRSF1B, MTRES1, GABPB2, PHF19, PSMD12, CEBPG, NOSIP, ARHGEF2, H3C3, NDUFA6, RPL28, HTR7, PRDM1, NACC2, IRF1, CYP27C1, NQO1, GNPDA1, ZSCAN23, DVL1, RCSD1, ZNF562, IKZF1, RGPD8, VRK2, NEDD9, WDR76, FZD5, LRRC43, PHF21A, DDR1, RIN3, SPSB1, BMP1, TMEM131, KITLG, NADK2, DIABLO, SNRNP35, AFAP1, RUNX3, SETD1B, C1orf226, C2CD2, MUC1, TREH, PBRM1, FADS2, TMEM167B, CDK2AP1, GSTM2, SLC16A1, TRIM26, ZMYND8, ANGPT2, CLEC16A, SLC9A4, SMARCE1, S100A11, BLTP1, SEPTIN8, SLC25A24, RALB, ZNF395, IL1R1, KLC1, RIC1, IFFO1, MAP4K4, OR2B2, NEBL, UBASH3B, NFATC1, TRPV3, FLOT1, TXK, UIMC1, PI4KB, MYO19, MAP3K6, KLF5, ZNF311, RFX5, NFYA, BMPER, GSE1, CSK, BHLHE41, ATXN2, EXOSC4, EIF4G1, ACAD10, LAPTM4A, CIMAP1C, GNG7, CA6, CHD2, CRYL1, ABT1, CASZ1, KAZN, ZSCAN12, UXS1, ASB1, FBH1, TAF1B, SNX29, GALNT2, FAAP20, AARS1, EXOSC9, MEX3C, RANGAP1, PNOC, KIF13B, PRAG1, TJP2, H1-4, ACTR1A, SLC2A7, SIK1, INO80, UPP1, SENP7, LPP, TMEM258, MTMR2, RAB40C, NRN1, GLB1, ARFRP1, SUFU, EXD1, BRME1, CSF3, SLC25A18, HLA-DQB2, SHROOM1, GSTO2, STAT6, CCR7, HTRA1, BIN3, RTN4R, SOX8, PSMA6, HHEX, ELL, MIS18BP1, CLSTN1, PPP2R1B, ZNF322, POLI, BATF3, RUNX1, PSCA, H1-3, ADAMTS4, JARID2, TBCD, MLPH, ARHGAP21, PKN3, UQCC2, S100A10, CSNK1D, IQSEC1, SBF2, TAF4, SEMA6C, FOS, PRIM1, PLEKHF2, PMEL, NACA, BFSP1, DNA2, SF1, HCAR3, ARNT2, ZNF565, GMEB2, SPPL3, TSKU, ADRB2, CELSR1, KIF11, NUDT6, SPTLC1, EFEMP2, HOPX, ZNF532, SPMIP1, TUFT1, ZNF787, VPS18, SLC46A1, SKIDA1, CTSW, OTUD7B, CLMP, SYNGR4, WDR1, GSR, RMI2, ZKSCAN8, MLLT1, IL32, DNAJC14, SHOC1, CSTB, REXO2, TUBB, METTL22, LAD1, CEP170B, SEC61B, PRKD3, OSBPL5, PAX9, SPAG9, BTN3A2, RARA, HSF1, TP53RK, H4C8, ETNK1, ATG4B, LRRC8E, TTC34, ING5, NIBAN2, SLC75A1, CLECL1, MGLL, ODC1, CNPY2, DARS1, THRA, ZBTB39, CAPN2, CEP97, OAZ3, TMEM134, TRIM8, STAT5B, ELAVL1, JOSD1, ZSCAN31, LHPP, PDE9A, ADD1, CLCA1, MLLT11, IL4R, RERE, DGKA, CARS1, ABL2, YWHAZ, H2BC17, SULF2, H1-1, MXRA7, BBS12, RNH1, RPS18, BDKRB1, ZNF165, ALPK2, HSD17B6, H2BC10, TNXB, ERP29, HOXC4, GPR157, USP28, MRTFB, OR12D3, BAZ2A, MINDY1, DHDH, H6PD, RGMA, OIP5, RALBP1, KCNQ1, SLC4A7, SMARCA4, EPHB3, ARHGAP35, HSD17B3, ATP8B2, NFATC2, EPPK1, DGKD, SACM1L, MAP3K7CL, EPN3, FAM178B, SKP1, TMEM50A, UBAC2, KCTD9, MORN5, RPL41, IKZF3, ACVR1C, NABP2, PRRC2B, TFAP2C, H3C1, HEXIM2, LY6E, TWF2, PTPRN2, ZNF318, LYN, PPP2R2D, LMNA, PLCD3, ADRA1B, PSORS1C1, GPER1, HLA-G, FBXO46, SH2B3, DVL2, H2AC8, CD247, PROM2, MICAL1, NAB1, AK1, ZER1, BRD2, FOSL1, GMDS, CARD11, TNC, C6orf136, CRTC3, MTRFR, PGAP3, CIB3, KCNAB2, RNF41, MRPS6, ALG1, PTDSS2, REXO1, TIMELESS, ABCA1, TOP1, PRXL2B, RPL23A, SMARCC2, DPP9, CNN2, VPS45

Column: 13148_2025_1965_MOESM1_ESM.xlsx-S5_wheeze_DMC-Unnamed_3
Genes (24): CMIP, VPS72, OTUD7B, NR1D1, KNDC1, MYO10, RALBP1, FZD4, VPS37B, MIEN1, TRAF3, PCGF3, ZDHHC12, STAM2, FOSL2, H1-1, CEBPG, ZC3H12A, ALDH2, SLC9D1, SSBP3, CPT1A, RXRA, PRICKLE2

Column: 13148_2025_1965_MOESM1_ESM.xlsx-S6_wheeze_DMR-Unnamed_17
Genes (105): ZNF319, PIP5K1A, TNRC6B, HNRNPL, NPRL3, ZC3H12A, CHAC1, PCGF3, ABT1, HDAC4, TNFSF8, DNM2, SMIM11, AMOTL2, BMP1, SSBP3, KANK1, ADRA1B, F2RL1, SETD2, TAT, TRIM25, NHLH2, GSE1, ITGB1, MRI1, CTSB, PUS10, FAM180A, MANF, TRAF3, PKN3, GATD3, FADS2, PLEC, KLHL29, FZD4, RNF166, EFNB2, C6orf47, MIEN1, JAK1, IBA57, ACVR1C, HNRNPLL, SMG6, CLEC16A, CEBPG, KLHDC7B, SLC9D1, POM121L2, KLF13, STX16, CAV1, VPS37B, USP20, RXRA, H1-1, RALBP1, SEPTIN9, DNAJC12, AGO2, TMEM216, EYA2, WDR1, PRICKLE2, DAGLA, NAB2, RBMXL1, G0S2, LRRC8E, CTIF, GANC, RAB20, EPN3, RNF19B, CPT1A, ADRB2, SMAD3, NR1D1, TBC1D16, GSDMD, APOM, PRSS16, ATP8B2, TEX44, CCL20, IKZF3, EHF, OSBPL5, KBTBD8, ITGB1BP1, STARD13, EHD4, CRTAM, NXN, HCAR3, ATP5MC2, PSMA6, TBCD, JARID2, ST6GALNAC6, ETV6, RCSD1, ERMP1

Column: 13148_2025_1965_MOESM1_ESM.xlsx-S7_intersect_DMRs-Unnamed_19
Genes (114): HOPX, USP28, LPP, PMEPA1, RGMA, HHEX, RXRA, S100A10, SAP30BP, ADA, WIPF2, TAF4, BDKRB1, PFKFB3, CLEC16A, CEMIP2, ABCB4, SLC25A37, TRIM47, UBAC2, IFFO1, TRAF1, SNX32, PRORP, MTTP, RBMS1, VARS1, VWA7, KLHL29, GPR157, PRDM16, PPP2R1B, UXS1, RGPD8, UBASH3B, PLAUR, MYO19, CD109, SOX8, SBF2, TAF1B, ADRA1B, HIP1R, TRERF1, WNT11, ZNF391, EML2, SLC75A1, SLC2A7, IER3, PSMD4, EAF2, FOSL1, ATXN2, POR, ADK, SLC16A5, CCNJL, MAP3K14, CEP68, PIEZO2, FOXN3, RPL28, H2BC9, SMG6, H3C3, MEGF6, DIPK1B, BRD10, DPP9, TBC1D16, ZNF595, EPHB3, MEX3C, H3C1, ADRB2, ABT1, ARFRP1, EGFL7, KIF26A, SETD1B, PALD1, PRDM1, PKN3, MROH1, TACC2, PDE9A, BRAP, RMI2, CALML3, NFKB1, ZER1, CCL20, TPRN, PSMA6, FZD5, ZSCAN10, NSMCE1, IL18R1, FOXP1, WDR1, HOXC4, HEXIM1, SMARCA4, ARSI, ARNT2, UAP1L1, MLLT11, TFAP2C, AGO2, NACA, SLC4A7, CAPN2, NOSIP

Column: 13148_2025_1965_MOESM1_ESM.xlsx-S8_Mediation-nearest_gene
Genes (6): MAPKAPK5, VARS1, NSMCE1, USP18, SLC25A37, BRD10

Column: 13148_2025_1965_MOESM1_ESM.xlsx-S9_VitaminC_by_Sex-Unnamed_20; 13148_2025_1965_MOESM1_ESM.xlsx-S9_VitaminC_by_Sex-Unnamed_21
Genes (282): DNAAF3, PFKFB3, CENPN, FEN1, ITPR1, CERS2, AFF4, MROH1, ARSG, LPP, VPS4B, SLC22A23, RGMA, PKN3, GSR, TBC1D8, ETS1, CSNK1D, RETSAT, PMEPA1, TANC1, KIF3B, FOSL1, MAGI1, NUP153, LMTK3, CTBP2, NEDD9, GALE, SEMA6C, ANKRD44, H2AC6, CUX1, ZNF319, PSMD4, EAF2, CSF2, CDC42SE2, CLXN, FCER1G, SPSB1, FOXP1, MBTPS1, H3C8, PITPNM2, TENT5B, HSPA9, ARPC2, TTC22, KCTD10, CHP1, TTC34, DGKA, MALT1, CCSAP, TMEM174, NFKBIA, BCL11B, ACTR1A, SLC2A5, KYAT1, PIK3CD, ST6GAL1, SH3YL1, NRSN2, ITPRIP, SPTBN5, PLXDC1, ATXN2, DNAAF19, TPRN, CFL2, H2BC3, DMPK, WDR37, PPRC1, GMPR, PPFIBP1, GCNT2, HPCAL1, CALML3, HR, TCIRG1, RFTN2, CERS4, HDAC4, NRROS, USP31, HCAR3, MTTP, GLRX, RBPMS2, KLHDC4, SMPD1, ABCC4, CD109, CA6, RBMS1, CASC3, C8orf74, RALGAPA2, MAP3K14, MAEA, MINDY1, FBXO11, TNXB, SNX32, IMPA2, HLA-E, SDCBP, RBM14-RBM4, BAIAP2, SERTAD2, GPR157, CDKN1A, FMNL1, EFS, ERI3, PLB1, LMF1, WIPF2, DENND2D, PNOC, RPL28, USP18, SOX8, UBASH3B, IFFO1, NR4A2, SH3PXD2A, RPL6, INAVA, RXRB, THEM4, PLEKHF2, TBC1D16, TRERF1, ARFRP1, PDLIM4, IL2RA, FARSB, TMEM245, RARG, LITAF, MYO19, MBP, IKZF3, SLC2A7, SP3, TAF4, MAML2, TRAF1, INCENP, CARD11, KLC1, ZNF436, PHF19, COQ10A, RNF10, ATG4B, VARS1, EML2, CDRT4, SLC13A3, TMEM116, RBPJ, FABP4, POMT2, H2BC17, EMP2, STX16, S100A11, SBNO2, NEK2, MOK, TACC2, PPP2R1B, STAMBP, BAHCC1, ERP29, KLF3, RCN3, ITGB5, ZNF595, IER3, DSG3, RUNX1, CTIF, ASB13, EMP1, PIWIL4, ITPK1, ZER1, IL4R, ZCCHC8, PSMD3, HIP1R, S100A10, IL1R2, SPG7, BIN1, STAT5B, TMEM167B, NYAP1, GNB1, ZNF395, GPT, EFEMP2, IRF1, LTB4R, H4C13, MCM6, PLAT, SLC60A1, HAAO, PRLR, HOPX, ANKRD16, LAMA5, ARHGEF12, SLC25A37, BABAM2, ZNF787, CCNL2, CLEC16A, BRD10, SPPL3, FOXN3, SPMIP1, ETS2, DAW1, MAL, DDR1, ADRB2, EPCAM, ADGRB3, L3MBTL2, IRF8, FRY, NEK6, EPHB3, ELK3, CCR7, PLEKHM2, REX1BD, TEAD1, EPS8, GATA3, RARA, TBX4, FADS2, YWHAQ, TMEM63C, RAPGEF6, ZNF311, KIRREL1, SMAD3, ZNF689, DEXI, ABT1, BCL6, PI4KB, RAB5B, PLEKHA2, SLC39A8, CD44, SDC4, HLA-DMB, BOLA3, REEP3, PSMA6, LAD1, NFKB1, NSMCE2, CLIP1, SLC9A4, TEX44, ASB1, CDH1, RMI2, BCL11A, CXCR5

Column: 13148_2025_1965_MOESM1_ESM.xlsx-S10_MMEF_DMC_by_Sex-Unnamed_3
Genes (292): SENP7, CREBBP, HSPA1L, C1QTNF6, ZCCHC8, ORMDL3, PALLD, GPRC5A, HIP1R, TRAF1, SPATS2L, TCF7, TRIM40, H1-4, RAB40C, VPS37B, ZSCAN23, ING5, VARS1, MYH9, SLC4A7, ANKRD13D, TMOD1, THAP4, CERCAM, PSMD3, PRDM16, HMGN4, AGL, PMEL, ASB1, WNT11, ITPR3, UHRF1, ACTR1A, DIABLO, GTF2H4, TOB2, FAM180A, SMAGP, EAF2, RUNX3, VRK2, PLEKHG5, HEXIM1, H3C3, INO80, FOXP1, EFEMP2, UBAC2, NRROS, PIP5K1A, RPL41, MANF, PLEKHA7, TENT5B, SKIDA1, GNPDA1, SBNO2, CFL1, MTMR2, SH2B3, TMEM134, EMSY, GBP5, PMAIP1, GLB1, LETMD1, RCCD1, TNS4, CDC6, TRAFD1, H2BC11, ZNF532, RPTOR, TNFAIP8, ATXN10, CEP68, PRUNE1, BATF3, BTN2A1, EHD1, ZC3H10, CERS2, SLC45A4, TXNDC2, H3C1, CAPG, IQGAP1, CLEC16A, WDFY3, CDC42SE2, NABP2, ZNF787, SLC25A37, RTF1, PLSCR2, LHPP, DAXX, PBX2, S100A10, NAA25, RBPMS, STAT2, LY9, UPP1, CASC3, USP3, FOXO1, ZMIZ1, SPAG9, SEC61B, DGKD, ARID5B, SF1, PRXL2B, HEXIM2, BCL2, CRTAM, TTC34, PHB1, NSMCE1, PBRM1, DOK3, LGALS1, PLEKHM2, CCDC40, ZSCAN9, SFXN1, GPBP1, CD247, H2BC9, BBS12, CCL20, ERBB3, RBM17, ITGB8, REX1BD, PIM3, PRSS16, DIPK1B, SEPTIN9, DNAJB6, CEP19, KCTD15, DUSP7, BACH2, GRB7, ZNF165, MARS2, NFKB1, CDKL3, ZBTB22, FZD5, GMEB2, NFATC2, CHP1, PLGRKT, TRIM8, BRD10, EML4, ZNF184, CALML3, H4C8, PRAG1, GSR, SLC11A1, FCRL6, KIF3A, TMC1, MAP4K4, COL3A1, RBFOX2, DDX50, SLC16A5, LCE1C, VOPP1, ARHGEF12, CARD11, USP18, POGZ, PSMA6, PPP1R10, ACBD4, ATG4B, YWHAQ, WIPF2, LRRC8E, FGL1, ARFRP1, PGS1, TOP2A, TEF, SLC68A1, C14orf132, VGLL4, WASF2, BAK1, ARHGAP33, KLF5, CEP97, KAZN, H2BC10, RBPMS2, HCAR3, CIMAP1C, ADAM19, WDR76, IL32, SHROOM1, EYA2, RAPGEF1, H2BC13, PARVB, BAZ2A, BOLL, ACSM6, CHCHD1, ETNK1, PFKFB3, IRF1, SF3B1, KLHL29, MTRFR, BLTP1, SMAD3, FMNL1, FOXF1, LRRC43, IER5, HHAT, RAP1GAP2, TUBB, LPP, MSX2, DDAH1, CNPY2, LYRM7, STAT1, POU2F1, EIF4B, THRA, NSFL1C, CENPN, TNFSF18, SDF4, AGPAT3, ANKRD12, H4C12, TMEM45B, LEO1, ALPK2, C6orf136, ILDR1, ATXN2, LRP4, MAP3K10, ANKRD40CL, KCNQ1, FAM177A1, ARNT, LTBP3, HLA-DQB2, RAB11FIP4, POLR3H, PRKCQ, FHAD1, OR12D3, RARA, GDF11, NMT1, FLOT1, DDX6, KIF11, CDH11, ALG2, STMN3, RCSD1, ZYX, TXK, GNB1, RFTN2, MALT1, POLI, TBCD, CEBPG, H2AC11, IL4R, RFX5, PI4KB, ARNT2, PKN3
